Gene lists read by software from the paper's tables and supplementary files (Rummagene). Names were converted to human gene symbols, whatever the organism studied; row order is not kept.

Genes (39): ABHD14A, KCNQ1, HCAR2, GZMB, LDB1, MMP7, B4GALT1, GPR87, S100A2, PLD4, NDUFV1, TXK, SOD3, S100A5, IL17RC, ADCY7, CBX7, CAPG, TRAF1, BTBD6, ADAMTS13, CCL19, TBC1D13, SLC11A1, LCE3A, MPHOSPH9, NDUFAF3, RUNX3, GP9, RPUSD3, SPATA12, SLC44A4, LIME1, RORC, CPA3, LGALS1, CPT1B, TMC6, EPN3
Column: pbac017_supplemental_file.docx-2-Table_S3_The_distribution_of_46_differentially_methylated_CpGs_in_the_subgroup_analysis_2
Caption: (IRB) approved protocol (225–99). Enrolment, diagnosis, and data collection processes are provided in the **online supplementary material**  Click here for additional data file

Paper: PMC9306013
